Paper: PMC3177946
Gene lists read by software from the paper's tables and supplementary files (Rummagene). Names were converted to human gene symbols, whatever the organism studied; row order is not kept.

Column: hmer-2-069.nxml--Primer
Caption: lipid catabolism, fibrosis and inflammatory markers, and as reference control, glyceraldehyde 3-phosphate dehydrogenase (GAPDH) (**Table 1**)  Primer sequences used for quantitative real-time polymerase chain reaction (qRT-PCR)GAPDHPPARαCYP2E1F4/80CD3CD4CD8TNFαIL-6IL-4IL-13IFNγTGFβ
Genes (7): CD4, CD8A, CYP2E1, GAPDH, IL13, IL4, IL6
